Paper: PMC12356038
Source: Rummagene, which extracts columns of genes from supplementary tables. Genes are given as human symbols even where the study used another organism, and not in the table's order.

Column: main.nxml-Table_1-Gene
Genes (22): NQO1 RPS23 P2RY6 OSGIN1 ABCB6 BACH2 ABCC3 TXNRD1 ME1 SLC7A11 GABARAPL1 DNAJB4 BACH1 SRXN1 PALM3 GSR SQSTM1 PANX2 ALDOA HMOX1 GCLM PSMA6

Column: main.nxml-Table_2-Gene_symbol
Genes (62): EDN1 SACK1G GREM1 FBLIM1 PTGS1 CEBPD CXCL12 ELL2 SERPINE1 THBS1 LIF SPOCD1 CCN1 DKK2 IL4R ANKRD1 FOSL1 SPHK1 PTX3 FLT1 FLNC MALL LDLR UBASH3B TRAF1 CMKLR1 FGF5 AOPEP ZYX CD274 SYT12 PLAT RYR3 XYLT1 TGM2 IQGAP2 TFPI2 SGK1 TGFB1I1 FHL2 PHLDA1 TMC6 SH3TC1 ITGA6 RFTN1 SYNJ2 RGS3 ITGA2 CREB5 VCL HSPB8 HSPB7 FOSL2 INSYN2B DKK1 EVA1A ERRFI1 TNS1 PLK2 KLF6 SLC12A8 SPRY1

Column: mmc3.xlsx-KmeansHMFourClusters-ensembl_ID
Genes (1188): ST6GAL2 TRHR SLC7A14 DOCK4 ATRX SMIM10 MDM4 IL7 SPINT1 DOCK2 IP6K3 RPRM ITPKB PKHD1 TCERG1L SCRT2 PRTFDC1 MAOB HOXC9 PHACTR2 LRRN2 TJP2 ADAMTS2 OPRM1 ENPEP HOXC10 SLC35D3 MR1 ZNF154 SERPINI1 HNRNPA1L3 MRPL22 PARVA PTN MEIOC RSPO4 RAB26 CALCA RUNX1 AK5 GHRL UBA7 HPCA MAP2K6 RDH10 ICAM5 NPY RARB HNF4G HYCC1 XYLB ADGRG1 BEND4 SCUBE1 FABP3 SIPA1L2 PRKCA P4HTM SLC18A1 ADORA1 ZNF727 APLNR MYL6 CRIM1 DGKG IGFBP5 CAVIN1 RNF212 IKZF2 ESRP2 TNRC6B NRP1 IGFALS TTC9B SPRYD3 ZNF462 ERLN COL7A1 PAPPA2 ATP2B3 RAMAC ICAM1 PTPRH DYNLL1 ROMO1 FLT4 PLA2G15 IFIH1 PPEF1 NEXN ENG HRK OTX1 WWTR1 PTPN3 P2RY6 AGTR1 UNC119 GNG8 BCAN MYT1L SOX6 FRRS1 ATOH8 PMFBP1 ANKRD1 TRAF3IP2 SRRM4 IGSF1 BIRC3 HMOX1 CCDC7 SLC25A4 VEGFD BHLHE40 ZNF730 CBR3 SFXN2 DKK1 SDC2 ZNF546 MARCHF1 TAS2R4 TNNI3 RGS13 C3orf70 KANK4 POU3F3 PABPC3 LAMTOR5 CHRNA7 PHLDA1 TAGLN DGKI CDH4 EDDM13 ADGRE5 ZNF718 CTSB NXF1 NEURL1 WFIKKN1 ST8SIA2 OST4 IFITM3 SHISA3 CXCL16 GRIA2 ZNF503 LMOD1 PRKCG CFAP70 KCNJ3 CPNE4 SLITRK3 COX6B1 LAMA4 SNRPN ESR2 HSPA5 ATP6V0E1 FCMR FDCSP KLLN SEMA3A PRSS23 SEC61G HELLS SPDYE6 PALMD KCNG3 TXNDC17 GABRA4 PRR5 PTTG1 SLC7A2 SEMA5B MYT1 SLC43A3 MAP3K5 DPYSL3 BCAM TRIM21 IFI27 ACRV1 JPH2 EML5 C1orf226 FAM20A H4C3 POLR2J2 C14orf39 STAT5A ZNF410 ZNF671 PDGFRB HOXD13 ELMO1 PDZD2 ALG10 POLR3GL RNF207 SRSF5 C17orf78 FOXD1 PTGIS UNC5D CHST15 FJX1 ACHE TRAPPC3 HCN4 PNPLA3 TMED7 NRIP1 SYCP2 ANOS1 AKAP9 CLDN20 CA12 ABCA12 ATP8B1 DCDC2B COL26A1 FOXK1 FAM181B PM20D1 NAIP NRXN1 GLIS3 USH2A TEX22 ETNK1 MYC DUOX1 PIR HK3 GNL3L FRMD4A SOX18 FOSL1 CKMT2 CEBPD LSM10 SATB1 CILP2 LARGE2 SH3RF3 PDLIM3 ATP5MG IL7R NTN3 SEC61B FOS KSR2 TMED9 PREX1 DNTTIP1 NDUFA2 PTGS2 SCIMP MT2A KCNA3 RBMS3 NEU1 MDK ANO7 HACD4 SYNPO SMIM45 VGF LAMB4 CSRP2 SYT17 NOP10 HDAC9 TOR3A WNK3 TET1 MERTK PPP1R13B APOL4 ALPK3 TTYH1 SHLD1 CASP7 ITPKA DBI COL6A3 TRIB1 PARP2 CSAG3 TXN BAHCC1 HPDL CDC42BPG NQO1 SIX3 GABRD TSLP CLDN3 SPDYE3 GNRHR NDUFA1 CHRM3 ATP5F1E SF3B6 PRR16 POU4F2 TAFA4 CDH20 PPP4R4 CNFN SEC31B ADM2 OAS3 FBXO6 ZC3H12A DRGX PHACTR3 ASXL3 SERPINB9 FOXI3 FGFR3 EIF2S3B IPMK ITGA7 SYK HERC6 NEXMIF IL17RA LYPD1 ZFHX3 SERPINA5 TSPAN12 LGALS1 AKR1C3 ADPRH NTNG2 MMEL1 ZMAT4 ERVW-1 SPDYE2 ATP5PD MN1 KISS1R IFITM10 BMP7 SCAMP1 DLG2 MALL FAM131B MAK GPR82 DMRTA2 C1S ST8SIA5 GRAMD1C ELP5 ARSJ GAD1 GADD45G ANXA7 SPOCK3 HLA-E HRH3 CACNB4 LGALS3 SEM1 TRIM55 SLC12A7 CCL21 SLC22A23 CDKN2C ZNF99 MOCOS PINLYP PODNL1 PIGM MPPED1 SLC5A4 GPER1 RPL39L ALPK1 GRK3 OVGP1 RNF181 TAP2 BCL2L12 ANO9 HOXC8 NTRK3 ZNF544 GABRR2 SPATA31H1 CCSER1 PHETA2 LTF MMP16 CCDC167 STOM CLCNKA THBS1 KCTD12 TNFAIP2 RELB CBFA2T3 TBL1XR1 PTGIR AOC2 PSMB3 FAT1 HDHD3 LEF1 ETHE1 MMP14 IGF2 ERVFRD-1 THSD4 ZNF121 SERPIND1 TOMM7 PXDNL CCNDBP1 ARL17A TBC1D30 CD37 NEUROG2 WARS1 SLC60A1 SH2D2A EID3 CREM NOVA2 XK NXPH2 RBP1 SPTSSB ADM EYA1 RERG POLR2G DCX ST6GALNAC5 TRAPPC2B SMIM3 PRLR GPX3 SGSM1 PRPH CMKLR1 SP140L CALCB GRIA3 IGFBP7 RORC CASP4 ANKRD36 KCNK3 SOD1 MIEN1 RAC2 H1-2 IFITM2 CPA4 TUBA4A PHACTR1 VPS25 BTBD19 STK32A LSM12 ZNF729 KIAA0408 S100A11 AMZ1 FBLN2 DHRS3 TGFB2 CAMK2D TAP1 GRIP2 IRS1 CALD1 NUAK1 SLC19A1 PAPOLB S100B MAGI3 SYT14 PTGER2 MYH7B JTB ME3 TRIL CAMK2N1 FILIP1L TES NDUFB1 EPHA8 SQSTM1 PCDHB12 HNMT PET100 TMSB10 CCDC18 TMEM108 MCTP2 ERVMER34-1 FAR2 CEP295NL SLC35G6 SIRPG CXCL14 ACKR1 EFHD1 FLT1 SIX1 SOX10 LRRC15 EFCAB13 FOXA3 FGF5 NHSL2 ADAMTS17 GATA5 ZBTB25 ABHD4 CRYL1 GNAT2 SLC44A3 PHOSPHO2 TMEM242 HGFAC ATP2B2 PSG4 PLAT TXNRD1 NECAB1 ITGA11 XNDC1N PTGES CACNG2 VSTM2A PCDH15 SIX4 HLA-B TPPP3 ACADVL ERICH3 RNF175 SIX6 TFAP4 IL20RA RAMP1 IL13RA2 SMAD1 SEL1L3 HAAO SLC17A7 HS6ST3 IGSF6 CDKN2A RTL1 NAT1 PLCL1 RHBDL1 SPDYE21 TMEM150C NDUFA12 SYT12 CCDC33 PRSS12 SPDYE5 HSPB7 PALM2AKAP2 RORB WDR86 RFTN1 TMC4 RSAD2 SRPX DUSP5 DHRS2 PRNP ADRA2A GRIA4 NUP210L UTRN RAX PRKD1 EPPK1 PLXDC2 NKX2-5 GLA MUC6 PARP12 COX7A2 ZNF805 KCNJ2 CALCOCO2 ASIP SELENOK TNFRSF9 SLITRK6 MSRB3 IRF6 COX6C KIAA0040 TMEM119 CTSL WNT4 NFIB CCDC88A OLFM3 AKAP19 TGM2 ZNF780B LPAR3 RNF125 ZNF850 MT1X TMEFF1 FGF14 ADAMTS9 FRMD3 STX3 HRH2 COLEC11 ADGRL1 CDKN1A MAB21L2 DNAJB5 CTSS CBR1 BLOC1S1 ECEL1 TBX3 PCDH17 JPH1 RAPGEF4 ACVR2B NECTIN2 CDHR5 B3GALNT1 TSPAN13 VSTM2L SERPINE1 C11orf71 TMPRSS11D LUZP2 HSPB8 NAV1 SERF2 LPAR6 NPY2R GCC2 AKAP12 PRKCQ BAALC LRFN2 SYT9 TLE2 HPSE2 ANXA5 AKAP6 CHST6 PPP1CB DPP6 ODAM HEBP2 ENPP2 OPTN COL14A1 TGFB3 NPC2 HLA-C SORCS1 BCL3 SLC1A2 KCNQ5 NFIA ZNF483 NMB DYNLT1 ZNF460 LTK NLGN4X MEMO1 LIF ACOT11 RGS4 SYNPO2L ABCB4 GRAMD2B TFPI2 GLCCI1 MYCN CPVL LHX9 MTLN MPV17L DIO3 ADAMTS5 APBA1 SERTAD1 TRIM7 ASS1 B3GALT5 NFKBIA DNAJC22 ZNF750 PTX3 PGGHG CCDC177 NPIPB4 CNTNAP5 NENF TROAP TMEM106C TRMT9B CD63 LRRC17 SNAP91 DPY19L2 ADAMTS12 APOC1 ZNF560 OMG TNIK MRPL33 ABCA1 BICC1 HSPA1A CADPS TNNT1 RPL26 PPP1R36 AIFM2 CCN2 SHROOM4 MGP RGS8 ITM2A SPOCD1 RPL22L1 CXCR4 KIT MICALL2 MYOZ3 ITGB5 MAD1L1 ATP8A2 H2AJ CNTN1 CAPN6 NOSTRIN LAMTOR4 PRIMA1 KCNAB1 THRB PRICKLE1 NT5C1A SERPINA6 HLA-A PTGER3 P2RX5 C1QL4 CRYAB GPR22 TMEM26 CD44 B3GALT1 CYP7B1 ATP1A3 HAPLN3 ELMOD1 CEACAM1 H4C9 MAGEA3 ANO3 MPPED2 PLCXD3 MYRIP ALAS1 GPNMB RASA4 NABP1 F2RL2 CRYBA2 TUBB6 FAM117B TMEM256 ALX1 GTSF1 POU2F2 CELF5 TBX18 KIF21B DAND5 DDIT3 MAP7 ADGRL3 MT1F PTGFR PROX1 CPE RASGRF2 SAT2 TNFAIP3 SDF2 C5orf46 IL1B ZNF891 GNG11 MT1G IFI6 COL1A1 CCDC152 ZNF804A TRAPPC4 GPRC5C ACTG2 AQP3 HSPA1B WNT5B PGAP1 FKBPL MYO7A COL22A1 CHCHD7 SSUH2 CACNB2 HOXC11 PAPPA MICAL2 PDE2A HTRA3 JSRP1 ADAM33 BLVRB FBXO43 MYH15 SPMAP2L PIERCE2 SUPT20HL2 TCEAL2 HMCN2 IL32 RBM47 RELN FRMD4B ADAM8 DLX5 MED8 RPH3A NFKB2 PDE6D ATRAID CREB3L1 GPX8 FAT3 NKD2 HMBOX1 CCDC122 ZNF185 PDK4 SEMA6A ZNF98 ZBTB20 NIPAL4 GDF6 NDUFB2 CCL7 ENPP6 TMEM200C PSMA5 MANF NRXN2 PROM1 YBX2 GTF2B LAMP3 GABARAPL1 PCDHA10 COL11A2 SLC23A1 SHANK2 COX8A CDO1 TRIM5 CXCL8 EMC6 SLFNL1 PCDHGC5 GNG10 C1orf21 ADAMTSL1 UBXN10 HAP1 TUNAR SHANK1 PLD5 NEGR1 NSG2 STC2 PSMB9 CACNG8 EFNA4 USP18 S100A6 HOXD10 ADAMTS1 SNRPF PSME1 LRRTM2 EBF3 HLA-G ERFE COL6A6 CHRM2 COPRS CSAG1 CDKN3 TNN RHCG MECOM COX14 LCP1 DYRK4 LARP6 BACE2 POLR1H APOE IGSF11 HINT1 LPP DENND1B GPR37 SV2C MET UBL5 NPIPB5 RNF152 PDE10A VWDE ADGRG2 SLC7A11 EEF1AKMT1 BNC2 CEP290 IFI16 ZNF652 CCL5 TMEM74 RET RND1 CSDC2 TEX15 TFAP2B UBE2QL1 UNC5A COX17 GFPT2 ANKRD33B PCDHB15 KIF6 CDK2AP2 BTBD18 SELENOW FSD1L TESC ZNF141 MORN2 ZNF704 ASCL1 LRRTM4 SPDYA IFIT3 CLMP ERP29 GABRQ SPDYE1 GBP4 PLSCR1 GPR37L1 SBSPON RPL37A MVP LSP1 MATN2 RFTN2 CRABP1 MAF VILL MRPL16 BTG3 TMEM170B SLC5A7 CHRM1 SLC35F3 SERTM2 PDZRN4 TPST1 LNX1 ANKRD36C NDUFA8 MAGEA10 SMIM5 PDZRN3 AXL CD4 KCNJ9 TMEM33 TMEM158 GSDMD HS3ST2 CDC42EP5 FAM186B PSMB6 C12orf57 PSME2 VWCE TMEM54 SERPINB8 NTS COX7B POLR2J3 CCL2 RPL36AL ATP5PF OGN NFKBIZ FUT9 FAM89A RAMP3 SLC60A2 ARHGDIB PLA2G4C CRLF1 NXPH1 CXADR OLFML1 CHML SERPING1 ZNF573 HOXD11 OSGIN1 EHD2 SYTL5 SELENOP TLR4 MSX1 KRT80 FGFR2 C14orf119 NDUFB3 OLFML2A CKS2 UQCC4 ARHGAP36 PSMB8 GRIK3 U2AF1 CNTNAP2 KCNH4 CHRNA3 LDHAL6A CYSLTR2 FOXP1 COL11A1 PPP2R2B ZNF385D TGFBI HSD11B1 LMO3 ANKRD12 CXXC4 MARCHF4 IKZF1 PPP1R15A C3 PTEN HEATR4 HIF3A RAB7B CIB1 EPS8L2 PTPRT NDUFA13 IMMP2L LHFPL5 MAOA SARNP ALS2CL PARP14 KITLG CCNA1 SACK1G TRIM59 CD163L1 GRIA1 CNN1 BRCA2 EPB41L2 CPS1 GASK1B FHDC1 ARID5B CALB1 GOLGA6L7 MME B2M ARHGAP6 MAML3 JPH4 CFAP251 PDGFRL LOX ATP5ME GCLM CADM3 KCNMA1 RGS2 KRT18 ZNF536 RHBDL2 PRR18 C1R OR2I1 CADM2 RAD50 PDRG1 SH2D5 COL1A2 SCD ACAP1 TENT5A S100A4 MT1E MMP21 C13orf46 ADCYAP1R1 PCDH9 ADAMTS10 NRXN3 COX5B ADAMTS14 SEPTIN6 MAGOH ANGPT2 SEMA5A ARHGAP27 IFI44 TLX1 SYT13 VTN GREM1 THEMIS2 HLF TMEM100 NEK5 SLC8A1 DCC FSD2 UQCR10 NDUFA6 TNR MYOF MEGF10 MATR3 ATF3 CHGB ARHGAP42 TRERF1 FAM241B TBX22 SMIM32 ADAMTS3 AKAP7 SBDS CITED2 RANGRF IER3 TCIM DLK1 NIBAN1 AGT ADAM21
